Paper: PMC7530249
Gene lists read by software from the paper's tables and supplementary files (Rummagene). Names were converted to human gene symbols, whatever the organism studied; row order is not kept.

Column: mmc2.xlsx-Sheet1-Unnamed_1
Caption: was used to identify the biological functions of the genes in the 70-gene signature (**Table S4**)  Table S4. List of 70-Gene Signatures
Genes (70): CLGN, TLK2, RBP4, SLIT1, BTN1A1, INSL4, ATP5MC1, SERPINF1, ANXA13, PPP2R1B, CAMK4, PTP4A1, FFAR3, BTC, PAFAH1B2, BAX, CXCL12, KDSR, SCAMP3, STAT5A, SOD3, NCOA1, YWHAZ, LETM1, VCP, NIBAN1, KCNH6, MFAP2, BFSP2, GHRHR, HTATSF1, APLP1, MYLIP, FGFR2, GRB2, TYMS, LAMP2, OXCT1, MGAT4B, ADD2, RAD51C, COL19A1, DDX25, EIF4E, NSG2, DNM2, ARHGAP6, CPLX2, PEX16, TGFBRAP1, OMP, KCNAB1, CALCA, NCAN, DIAPH3, CRTAP, GHR, ESM1, CDK5R2, SCRT1, ABCB7, NTRK2, MAPK8IP2, CHST7, ZBTB16, CX3CL1, CXXC4, ATP5MG, PCDHB6, HAPLN1
